Gene lists read by software from the paper's tables and supplementary files (Rummagene). Names were converted to human gene symbols, whatever the organism studied; row order is not kept.

Genes (993): STRADB, MMP3, MAP3K6, DIPK1A, ABRA, NTN4, SARM1, DISP3, HDAC4, ZNF875, PRLHR, EGR1, FZD5, MAP7, RASSF4, EVX1, STAMBPL1, SAP30BP, C7, STX8, STX18, AKAP10, FOXP1, OR8D4, SLC22A25, ARHGAP15, GPX6, CCDC70, EHD4, C4orf17, DDA1, IRS2, CHD5, LRBA, NINJ2, ITPKB, GSTO2, ZNF648, FGD6, NOP58, HOXD3, BTD, OPCML, ADAMTS12, PDCD1LG2, VSTM2B, KRTAP24-1, IRX3, BGLAP, OR6T1, QTGAL, ROBO1, CAPZB, HOXD11, LNX1, AOX1, NEDD9, ZFAND2A, CORO2B, MYT1L, DCDC2, OPA3, EEPD1, IZUMO1, ABTB2, LVRN, HOXA5, SPACA6, SCN8A, CHRNA6, OR12D3, MFSD2B, ZNF106, ZSWIM6, ATP10D, LRRIQ3, PXDN, DOK6, EFNA5, ANKH, PFDN2, CD86, SNX29, NSG2, TMEM132C, TOX, PIK3CG, C8orf76, RGS14, PBX1, MLLT1, NME8, HIBADH, WNT5A, ANKRD23, JAZF1, AMBN, WASHC3, SLIT3, TNFRSF21, HOXB3, ZNF827, SGPP2, SOD3, HCRTR1, SMPD3, OR6N1, DENND5A, CD207, OTOL1, TRAM2, SEC16B, PIEZO1, GALNT10, PRKCA, GCNT2, CDNF, RNF217, KSR1, KAT2B, AMBRA1, IL17A, CA3, C22orf42, KRT7, ETNK2, COL4A2, FOXE3, UBASH3B, ODAM, LIME1, TMEM167B, TMEM190, DPP10, CEP41, IGF1R, WWOX, BNC1, FCRL2, PI4KB, ANKRD44, RGCC, GRM3, TGIF2, BMP6, SNAP47, DNAH8, PRRT1, EPB41L5, COL1A2, BIN2, NOTCH4, CBLN4, NPHP4, PTPN6, HTN1, ZCCHC4, STOX2, FOXF1, CSRNP1, VIPR2, OR9Q1, OCA2, LACRT, SORCS2, GOLPH3L, FRMD4B, ELOVL5, COLGALT2, DSPP, DDAH2, MEGF6, NHSL3, EXT1, TRAF1, AP3B1, FARP1, VWA7, ST8SIA2, OR51S1, GABRG3, CASZ1, NSMCE2, NKAIN3, EPHX1, CCR7, ADPRHL1, RNASE11, ATP8A2, WSCD2, HTN3, GPR158, TBC1D4, CSRP2, FKBP14, NKX2-3, IGLON5, LAMB4, CYP1B1, PTGER4, CNIH3, F2RL1, ANKRD11, ZC3H12A, B3GALT4, ESYT3, CD1B, ALOX12, MARCHF4, NDST3, VWC2, BAHCC1, PLEKHG3, WNT7B, PLCZ1, C16orf78, PIK3AP1, AGXT2, EVX2, CERS3, MAPK4, DENND2B, TRIM27, HOXA7, ASIC2, PTPRG, MMRN2, MEGF11, IL1RAP, SPMAP1, ANTXR2, ACOT4, ATPAF2, RNF150, KCTD9, BTBD7, ADAM10, HHEX, PPTC7, ATP4A, WNT10A, HBP1, TTC7B, ASB18, AGPAT4, TSBP1, ACMSD, CDK2AP1, ENTREP2, POU2F2, KRTAP2-4, OR10X1, PCYT1A, POLR3A, ABHD8, FCRLA, TRIM26, NGEF, NFKBIA, CHCT1, HOXC10, FCRL3, OR51L1, LEP, AGAP3, NR2E1, PSMD14, KLHL29, MYLK4, CLNK, RPS18, GSX2, MED1, ST6GALNAC5, NXN, TRIP13, IFFO2, COL16A1, RIN3, PDZRN3, SLC11A2, CYP1A1, HEYL, BTG2, SLC35F4, IPO9, CRISPLD2, KPRP, ARNT2, TSPAN5, HOXD9, ALX4, TSPAN10, BCAR3, ANKS1A, CLEC14A, NR2F2, AGK, SLCO4C1, EFR3B, UST, ELMO1, SATB2, PEX14, CD1C, GREM1, CPLX1, LONRF2, STK17B, CCL18, RIPK4, DEF6, ZBTB7C, COL22A1, FRY, PRUNE2, APOB, HSD17B2, SLC45A4, EPS8, ARMC9, VWC2L, BSND, NAP1L4, LMTK3, MAN1C1, STK10, FBRSL1, NR1H4, EPHA6, NOX3, INO80, GMDS, MEI1, EIF4A2, RFLNA, AGRN, LAMA5, CACNA1B, HOXD10, IGFBP7, OR10K2, UBD, GEMIN4, SOX15, RPS6KA2, RPS6, MTHFD1, RNF145, ICAM5, VAMP8, CACNA1E, TMEM175, TBX4, ATF7IP, KIAA1549L, BICC1, MSX1, HOXC12, EDEM1, TNFRSF19, DNAJB6, HMCN1, CSF2, TFAP2B, BNC2, SUCLG2, PPM1H, BMPER, MEX3B, GPS2, BPIFB1, SLC9A1, GMIP, OR10J1, UBE2U, CORIN, STK40, SH3RF2, OR4D6, FMNL2, DRGX, CD6, TMEM97, TFAP2E, MCF2L2, TANGO2, RBM47, ELOVL2, CWC27, ADCY5, DCD, ARID5A, KCNN1, NIBAN1, LMF1, S100A12, SLC5A11, GAL, DIP2C, LETM1, C12orf71, SKIDA1, GRIN3B, ITPKA, SRSF12, CEMIP, FUT4, CHN2, EMC3, TNFRSF9, AS3MT, NYNRIN, PRSS36, DUSP14, OSR1, LRCH3, PDS5B, C1orf53, CARMIL2, ANXA2R, HOXD12, ASCL1, PON3, RAB8B, HID1, SLF1, IFT140, SPNS3, TOPAZ1, PAQR8, EXTL3, CMA1, TENM2, RIPK2, KRTAP19-8, MYEF2, VAX1, TNFRSF1A, CPEB3, TICRR, PLXND1, TPCN2, DAB1, TNFSF15, HLX, RYR2, ZNF575, TKFC, CEP85, NFKBIE, EPHA2, LRCH1, TM4SF1, CNTN4, CAPN1, PEF1, MCCC2, DISP1, PRKG2, OXSR1, DNAH11, OR10Z1, DAB2IP, ABT1, ULK4, SH3RF1, TAOK3, DDX46, IGDCC4, WNK4, NISCH, PGLYRP3, UBE2Z, ELF1, GTF2E1, ADCY4, MRPL28, LPA, CLDN8, SASH1, TMPRSS11F, CTNND2, PROCR, EFHD2, ASPSCR1, FHAD1, CHRM3, PDE7B, RETNLB, ABCC2, CD3G, CAPN15, CACNA2D3, MLLT6, DHH, FRMD4A, RASGRF2, ADARB2, OOSP2, OR5B17, IZUMO2, TEAD1, SHCBP1L, OTX1, ARHGEF28, OTUD7A, ETS1, SERP2, MAML3, CAPG, ETS2, TMTC1, ELMO3, RSPH6A, OR10W1, TLR6, HOXA6, CXCL8, KMO, KIF6, WDR49, ZNF536, BPIFB3, MKX, EIF5A2, FBLL1, VPS37D, GRIN2D, GALNT8, IL17RD, CMIP, ODAD3, NGF, HS6ST3, CHSY3, TM4SF19, CCDC9B, LUZP2, CMTM2, NKX6-2, SLN, EVC, TVP23A, SLC22A5, CDKAL1, XXYLT1, E2F7, ANKRD28, PUM2, PCMTD1, MYEOV, ADGRD2, OR10A7, KCTD10, BAG3, STAG1, SIM1, NMNAT3, SHROOM3, SLC10A7, TTC19, CAPN2, HSD17B12, SSTR4, LEFTY2, MARCHF11, EGFLAM, LIPH, NHSL1, TMCC3, FUZ, MCOLN3, BICRAL, UNC5D, MTTP, MACF1, RAB3B, ADORA3, CYP26B1, SNX8, SHANK3, RAD51B, KDM7A, MAJIN, CPLX2, HOXD13, MAP9, B3GALT1, DMRT3, KIF3C, PLPP4, STK32C, B4GALT1, RTKN, TSHR, DYNC1I2, SLC12A8, ASAP1, BARX2, RAET1E, CLVS2, SPRING1, SLC24A2, DACT3, ARIH2, AKAP6, TAF1D, PIEZO2, GRXCR1, SLCO2A1, FBXL18, ORC5, SPOCK1, MREG, GPR62, CAMP, MAB21L3, SHANK2, SPINK13, CXCL1, MASP1, CCDC57, BMP7, YJEFN3, PELI2, WFDC3, PLXNC1, DOCK2, DENND3, CCND1, TGFBR3, C1QTNF4, GPATCH2, CCDC8, TMEM120B, NEBL, EEF2, TEKTL1, GCM2, CHRNB4, EBF3, NFIB, TMEM154, FOXC1, FBXO47, CDH13, TFAP2A, VPS52, TMCO6, FARS2, KIRREL1, GALNTL6, SETBP1, ZFPM2, C6orf132, HS3ST3B1, KCNH8, ZNF19, ITPRIP, ENOX1, ISL2, DSG1, MYO16, CABP5, PRR12, MGAT5, DNAJC6, ESRP2, GRID1, CUX2, ARHGAP22, SLC4A10, DPP4, APBB1IP, PLEKHA2, INPP5A, CLMP, TNK1, ZBTB18, CNTN3, GRK5, TMEM127, PMM2, SHROOM1, GABRA4, OPRPN, DEFB135, PYGO1, NTF3, PEAR1, LMCD1, TNR, GATA2, TNS3, TAFA2, HACE1, PKNOX1, SLC38A2, TAS2R16, IQSEC1, ACSM1, SORL1, TLL2, LRRK1, UFC1, RAD54B, ADAMTS17, ADAMTS6, ARHGEF16, TMEM132D, MAP3K5, GDF7, ACTC1, SMIM3, CNTNAP5, CUL2, ACOX2, PAPPA2, LAG3, MAN2B1, FUT9, CIT, EXOC3L2, SPIDR, CPQ, PREP, C5orf34, CLEC3B, DPYSL2, FEM1B, PM20D1, TRHR, LMX1B, RNF112, ANGPT1, LAD1, CORO1C, ISL1, LHX2, MYO18B, NTM, FMN2, CCM2L, RASA3, GUF1, TNFAIP2, BHLHE40, THSD4, SERPINI2, LRRC55, SOWAHB, CDX1, TRANK1, NEURL1B, ERRFI1, VXN, PIK3CD, SERTAD2, KIF26B, FTO, CIB3, SPEG, TSHZ2, STX11, TCF7L1, TYK2, NR2F1, CDH3, RNF220, NEK10, CECR2, DYNC1LI2, ODF4, PRKCE, GJC2, PRKD1, ZSCAN1, LRRC8C, SIN3B, TFAP2C, ERGIC1, RGL1, FMNL1, GALNT17, HEPHL1, ATP9B, C20orf141, LRRC3B, SPRED3, CYRIA, STK39, PPFIA2, OR1A2, VMP1, MIGA1, KCNK3, PTGR3, ATP9A, PLA2G4E, PITX1, MDGA1, CFB, MGMT, DGKI, PALD1, FOXK1, TRERF1, XKR4, RAB40B, EP400, FAT3, HS3ST3A1, HCRT, PTPN14, EXOC2, OR10S1, CHST11, VARS1, LRRN1, BHLHE41, RIMBP2, CCNY, RSAD2, EIF2AK3, NUDT17, BCL6B, LRRC4C, PRKCH, DLG2, CIMIP1, PIK3C2G, VGLL3, LRIG1, ZMIZ1, GRID2, RRM2, ARMC2, LRMDA, CTNNBL1, ADCY2, DOCK8, ZCCHC14, SKAP2, CSMD2, LONRF1, AHRR, MYH9, ST14, FZD9, GALNT5, RAI1, NEU1, PKNOX2, SAMD10, SPATS1, DNPEP, FAM171A2, COL14A1, EYS, SLC22A9, TRIM42, SDK1, ZC3H3, GRIP1, LCE6A, TEX55, WDFY1, OR6Y1, KCTD1, SCML4, MACC1, FERMT1, WNT3, MYO3A, CXCR1, MECOM, DUSP29, BMAL2, ZFC3H1, ZNF516, CDAN1, SFMBT2, SH3PXD2A, ASB1, SPATA16, NAV2, KCNJ5, FCRLB, HMX3, EBF1, RNF157, GRXCR2, F11R, CAMSAP1, TBC1D16, B4GALNT1, COL4A1, CLDN11, SPINK7, SAMD12, HOXA2, OLFML3, TMEM156, GLIS1, PCNX2, EXD3, COMMD3, LHFPL2, JAKMIP2, OLFM1, SIX1, CAMTA1, WDR70, MYOM2, PCDH17, PCYT2, ARMH4, PPP2R3A, TENM4, ABHD18, ZFR, ANKS1B, ZNF354C, SEMA6A, NFIX, GPC6, TRIM58, DLGAP2, ALX1, HOXB7, TTLL11, TRPM1, YIPF7, USP24, TUBGCP6, CILP2, TBX15, OR51E1, ALX3, TNN, COL1A1, SEMG1, GLI3, PFKP, ABHD6, SLC17A7, SLC27A1, NAV3, HTRA1, PAPPA, ESRRG, THSD7A, NYAP1, ALDH1A3, GIMAP1, FURIN, GRHL2, VSIG2, HORMAD2, LYPLA1, EBF4, ODAPH, PLBD1, SOX5, PNLIP, CSN2, TRIM2, TSNARE1, CFDP1, SHF, ZBTB7A, AKR1C3, ITGAE, CYLC2, ATP10B, DOCK4, TXNRD1, ARF4, AKAP7, PRSS23, DYNC1H1, PGGHG, SYTL3, NPY1R, HHLA2, PRKAG2, SPATA19, SAMD11, GRAMD1B, SPTBN1, PRAG1, NMU
Column: media-1.xlsx-Sheet_1-UCSC_RefGene_Name

Paper: PMC11160607
